Paper: PMC3260438
Source: Rummagene, which extracts columns of genes from supplementary tables. Genes are given as human symbols even where the study used another organism, and not in the table's order.

Column: 412_2011_343_MOESM1_ESM.doc-0-Gene_symbol
Caption: the length of the X chromosome of both the XCR and XAR (Online Resource **1**)  BACs used in this study and the genes they bear (DOC 78 kb)
Genes (22): AMELX, AR, ATRX, EIF1AX, FMR1, G6PD, GBA1, GK, HPRT1, HUWE1, KDM5C, MECP2, PHF6, PLP1, POLA1, RBMX, SOX3, STS, UBA1, USP9X, XG, XIAP

Column: 412_2011_343_MOESM2_ESM.doc-0-Gene_name
Caption: along the length of the X chromosome of both the XCR and XAR (Fig. **2**)  Quantitative analysis of female fibroblast RNA-FISH data. Frequency of nuclei with two, one or zero signals for each X-borne locus. At least 100 nuclei were scored. Only nuclei with two signals for the autosomal control gene, and therefore diploid, were scored. Male efficiencies were used to calculate the expected frequency of nuclei with two signals, one signal and no signal for each test gene. Expected frequencies of cells with two signals were in excess of 90% for all loci, and observed frequencies were significantly different from these expected frequencies in every case (Chi-square test with 2 degrees of freedom). All data in human and mouse are collected from one cell line and in elephant from two cell lines (DOC 86 kb)
Genes (21): AMELX, AR, ATRX, EIF1AX, FMR1, G6PD, GK, HPRT1, HUWE1, KDM5C, MECP2, PHF6, PLP1, POLA1, RBMX, SOX3, STS, UBA1, USP9X, XIAP, ZFX

Column: 412_2011_343_MOESM3_ESM.doc-2-Genes_on_BACs
Caption: replicates locus-specific frequency of nuclei with either one or two active alleles (Online Resource **3**)  RNA-FISH results for two additional female mouse and human cell lines and one additional elephant female cell line (DOC 59 kb)
Genes (5): HUWE1, MECP2, POLA1, UBA1, USP9X
